Paper: PMC1208866
Gene lists read by software from the paper's tables and supplementary files (Rummagene). Names were converted to human gene symbols, whatever the organism studied; row order is not kept.

Column: 1471-2407-5-107.nxml--Gene
Caption: role of the reported nsSNPs (minor allele frequencies ≥5%) in human cancer predisposition (Table **III**)  Common nsSNPs with a possible role in cancer predisposition. Only the information derived from the studies on the protein function as well as the studies with a suggestion of disease-association have been included. 1 and 2 under the frequency column represents the nsSNP with minor allele frequencies <5% and ≥5%, respectively [20-21]BRCA1ERCC4IGHMBP2OGG1XRCC3CCND3CDKN1A
Genes (7): ERCC4, XRCC3, OGG1, CDKN1A, CCND3, IGHMBP2, BRCA1
